Paper: PMC12538177
Gene lists read by software from the paper's tables and supplementary files (Rummagene). Names were converted to human gene symbols, whatever the organism studied; row order is not kept.

Column: S0924933825101120sup001.xlsx-Table_S2-Unnamed_7
Genes (74): TRIM8 DPP8 ZNF345 MAN2B2 TRMT44 MINPP1 PPP2R5C ADNP CDK2 NFATC2IP AQR ZNF273 RFWD3 CLGN MDM2 FTSJ3 SCNM1 PACSIN1 AKAP10 TMEM214 PEX26 CCND2 AGO1 KRCC1 PPP1R11 LETM2 FCF1 CEP78 PHB2 CCNJ LIMK2 MITF HGS SLC20A1 TSHZ1 DNAI4 SMARCAL1 FOLR2 MRPS21 EIF4A3 NFU1 AURKB NIPBL ARHGEF26 ALAS1 DUSP4 SMOC1 NOTCH4 DNAJC19 ANGPTL3 KCNJ11 HDLBP PIP5K1C RPS6KC1 PDE4A ETV6 CRYZL1 ABCC5 DDOST ARF1 SFSWAP HIF1A TBX15 DSPP PSMD8 CBY3 NRM MVP C8orf76 CAMTA1 CA3 RTN3 PRIMPOL SLC27A1

Column: S0924933825101120sup001.xlsx-Table_S4-Unnamed_9
Genes (6): KLHDC9 NTAN1 CLMN ANKRD53 MYG1 LRRC2

Column: S0924933825101120sup001.xlsx-Table_S5-Unnamed_7
Genes (27): EIF2B5 ZC3H4 SYTL3 RALGAPA1 TMEM201 ABI2 HP1BP3 RGS10 SLC45A2 PSME3 KCNQ5 NEUROD4 ADAMTS12 CNIH3 ZNHIT3 THSD7A B4GALNT3 PDE2A CACNA2D2 TMEM177 RIMBP2 TEP1 TENM2 ALK CD19 ZNF205 NHSL1
